Paper: PMC11527599
Source: Rummagene, which extracts columns of genes from supplementary tables. Genes are given as human symbols even where the study used another organism, and not in the table's order.

Column: Table1.docx-0-Marker
Genes (6): CD14, CD19, CD4, CD86, CD8A, NCAM1
